Paper: PMC8161957 (part 2 of 4)
Gene lists read by software from the paper's tables and supplementary files (Rummagene). Names were converted to human gene symbols, whatever the organism studied; row order is not kept.

Column: 13073_2021_908_MOESM4_ESM.xlsx-Ex3e-ad_genes
Caption: types as above, including excitatory and inhibitory neuronal subtypes, microglia, and oligodendrocyte (Additional file **4**)  Additional file 4. Human brain cell-type disease genes for AD and SCZ
Genes (69): SRA1, NGEF, NYAP1, STX1B, ZSCAN30, COG4, B4GALT3, CDH2, APH1B, SLTM, CLU, PRKAR2B, ABAT, NDUFA12, SCARA3, ZNF689, SC5D, AKAP6, BIN1, ABI1, GNPDA1, MED6, IL34, ADAM10, CCDC85B, NDUFS2, CSTF1, LTBP4, FAM193B, PSMC3, SRP9, LACTB, APP, PICALM, SORL1, SERINC5, MADD, EPHX2, PRR14, MSRA, ERCC1, AP1AR, ADAMTS4, CCNT2, TSC22D4, SFMBT2, USP21, EIF4G3, SPPL2A, METTL22, GALNT10, ZKSCAN1, AP4E1, ZNF688, SF3B3, ENAH, PPOX, FIBP, CCDC6, CCDC25, OST4, SLC39A13, CPEB2, DCTPP1, ZYX, ZSCAN25, RNF111, ATMIN, PLEKHA1

Column: 13073_2021_908_MOESM4_ESM.xlsx-Ex4-scz_genes
Caption: types as above, including excitatory and inhibitory neuronal subtypes, microglia, and oligodendrocyte (Additional file **4**)  Additional file 4. Human brain cell-type disease genes for AD and SCZ
Genes (448): HBEGF, BRSK2, ANAPC7, ZSCAN31, MEF2C, RCOR2, ARPP21, SEC61A1, FEM1B, SCAMP3, CLP1, MIEF1, PBRM1, RAB10, EIF2B1, TFR2, SPTBN1, SRPK2, FABP3, PRMT1, NEURL1, SAE1, PARP2, ATPAF2, RTN4, SMPD3, EMX1, ATXN7, ANKS1B, OTUB1, LRP4, BCL6, TMEM232, MRPL14, OPRD1, TRAPPC3, GPR135, THOC7, ELAC2, ZNFX1, UBALD1, DLG2, LSM1, PSIP1, PTPRT, PPP1R16B, DAZL, ETF1, PLA2G15, SATB2, GPM6A, NDUFA6, RERE, ARRDC3, SMIM13, SGSM3, DAAM1, KCNIP2, CTNNA1, AUTS2, ASAH1, DST, ARPC3, ATOSA, PPP2R2B, ZNF184, SPR, GMIP, MRPL33, B9D1, CTNND1, HAT1, ASAP1, RBM26, DCP1A, MAP7D1, TBR1, TMEM178B, FAP, NPM3, GRIA1, ACYP2, DUSP6, PCLO, MEI1, CRELD2, ZDHHC5, TKT, TNRC6B, KIAA0319L, TMEM63B, IREB2, MARK2, RILPL1, SLC32A1, ASH1L, ABCB9, JKAMP, NPAS3, AMBRA1, GALNT10, PITPNM2, KDM4A, ATG16L1, CHRNB2, RAI1, SREBF2, SNU13, RNF111, NWD2, NOS1, SH3RF3, MAD2L1BP, KCNB1, KLF10, BCL2L11, PEX5L, EEF1B2, ZNF365, PHACTR3, TADA1, RILPL2, FAM216A, TOB2, SORCS3, ERVMER34-1, FAM120AOS, TYW5, EDIL3, SPCS3, EML6, PLCL2, ADIPOR2, THRB, GNL3, ARID1A, GNPDA1, CNTN4, ZKSCAN3, TNKS, HCN1, CACNA1C, KLC1, CNNM2, ZSCAN12, MARK3, BOLA1, CDH8, GSTO2, SRA1, SPTSSB, NFAM1, ACBD6, REV3L, ADAMTS8, HARS2, ZNF391, FUT9, GRAP2, ERRFI1, PIM3, STIP1, PLCB2, RGS6, RTN1, ROBO3, CDH10, SLC25A12, TMED2, POMC, PTPRU, LEMD2, REEP2, WDR55, TJAP1, CCDC92, CDH2, SH2B3, ACTR5, ARFGAP2, CUL9, SFXN5, KALRN, MAP1A, TTC12, IFT81, WBP1L, PCBP2, ZEB2, STAG1, ZNF292, KCNN1, POC1B, DPYSL3, PLPP5, ANKHD1-EIF4EBP3, KCNA2, SLC4A10, CDH9, DLX1, TMTC1, RASA3, SYT13, NGEF, SMG6, ENDOG, TDP2, FTCDNL1, CXXC5, JRK, STK35, WNT5B, CDH12, NDRG4, SPMAP2L, SMC4, R3HDM2, MAD1L1, METAP1D, LRRN3, RPTOR, SIAE, EXOC4, SUFU, RPS19BP1, GALNT12, GRIN2A, PPP2R2A, DZIP1, BAG4, ACOT13, ATP2A2, DDX55, ZNF385B, CACNA1S, ESAM, FRAT1, PRSS16, TPBG, TMEM219, TDRD9, TFIP11, PPP1R13B, NDST3, NT5DC2, SBNO1, DGKZ, LRRC9, CTDSP2, ATP2B2, ANKRD44, CLCN3, BCL2L2-PABPN1, TSHR, ANKRD13A, MPHOSPH9, RBX1, PPP2R5B, NBL1, ARID5B, PARP3, EXT1, KCTD18, FES, CPEB1, FRMD5, FAM120A, PTPRF, ZNF318, GABBR2, CKB, ARMC7, ETNK2, TOM1L1, KMT2E, URB2, FYRD1, CALM1, ADGRB3, CCDC152, PJA2, ZBTB18, RANBP9, MAP3K9, MAPK7, TMEM161B, POM121L2, RPS10-NUDT3, ELAVL2, FGD3, KHDC1, SPATA33, ZC3H7B, SOX5, PLCL1, CDH13, IGSF9B, PPDPF, NDUFS1, SPG7, KIF21B, OGDH, MSRA, TP53BP1, CWC22, FOXP1, TCF4, PIGK, ANK2, NRGN, GTF2H3, DRD1, IQCJ-SCHIP1, NFASC, KCNQ5, CDH11, PDE2A, TRIM8, DNAJC27, STK40, ATG2A, RBKS, ZNF623, LPCAT4, NR1H3, ZMAT2, DMTF1, MORC3, NDFIP2, MAPK3, SYNM, HDAC5, DDHD2, YWHAE, NISCH, ZKSCAN8, CCNH, LRRTM2, SNRPB, SPA17, ERBB4, CORO1A, SLC4A9, ANKRD11, CYP26B1, CLU, KLF6, OST4, ADAM22, TFAP2E, MYO1E, BZW1, TMEM132D, KCNJ3, DCP1B, NKAIN1, TOX, GIT2, ARFGEF2, SPATS2L, ABHD2, VPS45, SUGP1, GRAMD1B, EPN2, L3HYPDH, PBX1, HIPK3, ATF1, ACTR1A, CHMP1A, UST, TRIM9, EIF5, WDR82, CEP128, MTMR4, HECW2, SREBF1, CACNB2, STIM2, PTPRK, GPC6, FOXO3, TAF5L, PRICKLE2, ABI1, ADAM10, SMIM15, HSPA9, KCNN3, GPN3, PPP2R3C, GRID1, UBE2Q1, UQCC5, CREB1, CTDSPL, ASCL5, ARPC5, BIVM-ERCC5, TSC22D1, ITGA6, ABHD14A-ACY1, BCL11A, TSPAN5, FOSL2, PTPDC1, CORO7, ZSWIM6, TPBGL, SERP2, EGR1, ABT1, FURIN, MMP16, BAG5, GABPB2, PROX1, MED6, DSTYK, ALG12, MED19, GRIN2B, HMGN4, INA, SH3GL3, ZSCAN30, CKAP5, MAN2A1, ZNF592, GRIA4, SPRY2, LETM2, PRMT7, GRM4, NAA40, AGO4, EFR3B, SH2D3C, ERLIN1, NUDT1, SETD6, MAU2, FXR1, SPECC1, NOL4, MLXIP

Column: 13073_2021_908_MOESM4_ESM.xlsx-Ex4-ad_genes; 13073_2021_908_MOESM4_ESM.xlsx-Ex6b-ad_genes
Caption: types as above, including excitatory and inhibitory neuronal subtypes, microglia, and oligodendrocyte (Additional file **4**)  Additional file 4. Human brain cell-type disease genes for AD and SCZ
Genes (70): MED6, IL34, CCDC85B, ZYX, SC5D, ERCC1, ABAT, CLU, PRKAR2B, CCNT2, GNPDA1, ATMIN, PPOX, AURKA, MADD, SRP9, SFMBT2, B4GALT3, TSC22D4, SERINC5, MSRA, PICALM, ZSCAN25, STX1B, OST4, ENAH, EIF4G3, LTBP4, ZSCAN30, PLEKHA1, CCDC6, FAM193B, ADAM10, SLTM, DCTPP1, CCDC25, AP1AR, GALNT10, EPHX2, LACTB, AKAP6, PRR14, SRA1, METTL22, SORL1, NYAP1, CPEB2, CDH2, SPPL2A, SF3B3, PSMC3, SCARA3, COG4, NDUFA12, AP4E1, FIBP, ZKSCAN1, RNF111, CSTF1, ZNF689, USP21, NGEF, ABI1, APP, ZNF688, ADAMTS4, NDUFS2, SLC39A13, APH1B, BIN1

Column: 13073_2021_908_MOESM4_ESM.xlsx-Ex5b-scz_genes
Caption: types as above, including excitatory and inhibitory neuronal subtypes, microglia, and oligodendrocyte (Additional file **4**)  Additional file 4. Human brain cell-type disease genes for AD and SCZ
Genes (432): STK40, HCN1, SMC4, PSIP1, DMTF1, BRSK2, CCDC92, FURIN, NWD2, GRAMD1B, HAT1, NEURL1, RCOR2, TBR1, DLX1, PRMT7, CRELD2, GPR135, SEC61A1, MARK3, NEMP2, TMEM219, ANK2, KALRN, CKAP5, GTF2H3, PARP2, NOL4, DUSP6, SH3RF3, CORO1A, WDR82, B9D1, ZNFX1, WBP1L, BAG4, SPR, EGR1, TADA1, NFAM1, REEP2, ATOSA, DNAJC27, MED6, ATG2A, WNT5B, ARFGEF2, MYO1E, SYNM, LRRTM2, DLG2, KLC1, KLF6, CTDSPL, ZSCAN31, DAZL, IREB2, GRIN2B, ZNF391, SYT13, BOLA1, URB2, HARS2, SATB2, CLP1, GSTO2, BCL2L11, HMGN4, SREBF1, SMIM13, OST4, KIAA0319L, SPA17, SLC4A9, TSHR, KCNQ5, STAG1, MAP1A, LEMD2, KLF10, GABBR2, RBX1, RANBP9, BZW1, RPS10-NUDT3, CTNND1, MLXIP, THOC7, ADGRB3, ARFGAP2, CEP128, JRK, MAP3K9, ENDOG, MPHOSPH9, ARPP21, PPP2R2B, AMBRA1, LETM2, DGKZ, CACNB2, NGEF, TRIM9, GNPDA1, UQCC5, PCBP2, NDST3, SREBF2, PTPRK, PPP1R16B, GRAP2, DSTYK, ATPAF2, SMPD3, KCNJ3, MRPL33, ZSWIM6, MEF2C, CTNNA1, FABP3, ACTR1A, SOX5, MAD1L1, CALM1, ZMAT2, MAN2A1, FGD3, TPBGL, ASH1L, CCNH, FOXO3, NFASC, GABPB2, ACYP2, ALG12, GRIA1, RILPL2, STK35, ANKRD11, UBALD1, LRRN3, PHACTR3, SETD6, MAU2, KDM4A, NBL1, IFT81, TNRC6B, STIP1, PITPNM2, SNU13, ZNF318, GALNT10, TMEM232, NKAIN1, ROBO3, FYRD1, GIT2, TDP2, PPP1R13B, FAP, HBEGF, PCLO, GRM4, HECW2, ERLIN1, ZSCAN12, POMC, ASAP1, SH3GL3, CKB, ADAMTS15, ANKS1B, RPTOR, GRIN2A, ARID1A, PTPRT, TCF4, UBE2Q1, SFXN5, KHDC1, SPG7, SIAE, NDUFS1, SUGP1, SLC4A10, ARID5B, ZSCAN30, FRMD5, CNTN4, SBNO1, TFIP11, FXR1, MTMR4, POM121L2, CLCN3, ETNK2, L3HYPDH, RBKS, CORO7, ACBD6, GNL3, SPATA33, DPYSL3, R3HDM2, SH2D3C, CHMP1A, PPP2R2A, PARP3, ZKSCAN3, NPAS3, PLCL1, JKAMP, ABHD14A-ACY1, CACNA1S, ETF1, OGDH, TTC12, NDFIP2, BCL11A, SGSM3, SRPK2, LSM1, PJA2, EML6, TMEM161B, PIM3, SH2B3, SMG6, HDAC5, MAP7D1, TRAPPC3, DCP1A, NPM3, TP53BP1, STIM2, THBS1, TOM1L1, CWC22, TMED2, ZBTB18, BCL6, NRGN, MED19, ZNF592, SPECC1, SERP2, RAI1, PIGK, ACOT13, ATP2A2, CREB1, NT5DC2, KCTD18, KCNIP2, MIEF1, RTN4, ADAMTS8, CNNM2, ARMC7, ATP2B2, IQCJ-SCHIP1, PEX5L, MRPL14, ARRDC3, GRIA4, ANKRD13A, FOXP1, SPRY2, LRP4, PPP2R5B, ABCB9, NUDT1, SPTSSB, SPMAP2L, BAG5, IGSF9B, YWHAE, RNF111, ATG16L1, TAF5L, MORC3, PLPP5, EXT1, CLU, MAPK7, VPS45, METAP1D, RAB10, TJAP1, DRD1, DDX55, MAPK3, TMTC1, TSC22D1, ERBB4, INA, CHRNB2, EXOC4, GMIP, SNRPB, NAA40, EEF1B2, PRSS16, TDRD9, AUTS2, LRRC9, PTPRF, ANKRD44, CCDC152, PDE2A, CDH2, FAM216A, PLCB2, GRID1, ZDHHC5, ACTR5, TMEM63B, WDR55, TOX, TFAP2E, ZNF385B, CYP26B1, ABI1, LPCAT4, DAAM1, SMIM15, DDHD2, KCNN1, ERVMER34-1, ABHD2, FTCDNL1, SORCS3, RASA3, TMEM178B, THRB, ADAM22, NOS1, ESAM, FUT9, ABT1, KMT2E, MAD2L1BP, OPRD1, TMEM132D, PROX1, ASCL5, MSRA, REV3L, RTN1, PLCL2, ITGA6, ZNF365, AGO4, FAM120A, SPATS2L, TYW5, DST, ADAM10, SLC25A12, PTPDC1, FAM47E, EFR3B, MMP16, NDUFA6, EPN2, HSPA9, GPM6A, TPBG, EIF5, TNKS, TRIM8, PBX1, PBRM1, NDRG4, NISCH, KCNA2, SUFU, FAM120AOS, TFR2, PLA2G15, GALNT12, ZKSCAN8, RGS6, SLC32A1, RBM26, ELAVL2, ZNF292, EMX1, KCNN3, RPS19BP1, ADIPOR2, RERE, ASAH1, ARPC3, TKT, CPEB1, FOSL2, FES, BCL2L2-PABPN1, KIF21B, CACNA1C, EIF2B1, CUL9, ZNF184, PPDPF, ATF1, FRAT1, SPCS3, SPTBN1, ATXN7, ERRFI1, CXXC5, DCP1B, PPP2R3C, ZEB2, ANKHD1-EIF4EBP3, ZC3H7B, KCNB1, ANAPC7, OTUB1, DZIP1, ZNF623, MEI1, RILPL1, PRMT1, MARK2, GPN3, SRA1, ELAC2, POC1B, TOB2

Column: 13073_2021_908_MOESM4_ESM.xlsx-Ex5b-ad_genes
Caption: types as above, including excitatory and inhibitory neuronal subtypes, microglia, and oligodendrocyte (Additional file **4**)  Additional file 4. Human brain cell-type disease genes for AD and SCZ
Genes (70): FIBP, ZSCAN30, AP4E1, FAM193B, ATMIN, EPHX2, PSMC3, CCDC25, AURKA, IL34, ADAMTS4, LTBP4, SLTM, NYAP1, ABI1, ZNF689, SCARA3, SERINC5, LACTB, PRR14, GNPDA1, ESCO2, PPOX, COG4, CCDC6, ABAT, EIF4G3, USP21, CSTF1, GALNT10, ZNF688, AP1AR, ERCC1, NGEF, SC5D, CLU, NDUFS2, SPPL2A, B4GALT3, CPEB2, MED6, APP, SORL1, MSRA, CCNT2, CCDC85B, TSC22D4, DCTPP1, APH1B, SRP9, CDH2, METTL22, SRA1, ADAM10, PRKAR2B, PICALM, SF3B3, STX1B, SFMBT2, ZYX, NDUFA12, ENAH, SLC39A13, BIN1, AKAP6, RNF111, PLEKHA1, ZKSCAN1, ZSCAN25, MADD

Column: 13073_2021_908_MOESM4_ESM.xlsx-Ex6a-scz_genes
Caption: types as above, including excitatory and inhibitory neuronal subtypes, microglia, and oligodendrocyte (Additional file **4**)  Additional file 4. Human brain cell-type disease genes for AD and SCZ
Genes (431): RANBP9, DZIP1, GPN3, SETD6, FRMD5, GMIP, NR1H3, EIF1, TFR2, TRIM9, KDM4A, CHMP1A, GRID1, MPHOSPH9, GSTO2, FAM216A, DDX55, CUL9, ACTR1B, EIF2B1, ATXN7, RNF111, NUDT1, TOB1, ACOT13, ETF1, RPS10-NUDT3, KALRN, L3HYPDH, GRIA1, CTNND1, PTPRK, ZBTB18, ARL4C, HDAC5, MLXIP, SNRPB, TDRD9, EDIL3, EXOC4, MAPK3, SRA1, PHACTR3, SLC4A10, PLCL2, PITPNM2, RBM26, EPN2, DDHD2, ZSWIM6, INA, TAF5L, TMEM132D, RTN1, KCNQ5, ATP2A2, ANKRD11, ARFGAP2, SMG6, DCP1B, KMT2E, PLCL1, NOS1, ARID1A, CDH13, DST, FOXO3, CNTN4, ANKS1B, TSPAN5, GABPB2, RASGRP1, TMTC1, MSRA, ZNF623, DSTYK, CACNB2, SLC25A12, TRIM13, CCDC92, ACBD6, STIP1, CEP128, ACTR1A, PTPDC1, SH2B3, KIF21B, DUSP6, RILPL1, PLCB2, REV3L, MAU2, ATG2A, THOC7, WNT5B, FYRD1, DCP1A, BCL11A, CLCN3, ARID5B, METAP1D, PCBP2, TFAP2E, GPR135, SNU13, KCNB1, PPP1R13B, EGR1, STK40, SRPK2, TMED2, GIT2, GRIN2A, TSHR, RBX1, PARP2, RGS6, RILPL2, CLU, PPP2R5B, EFR3B, LRP4, PDE2A, CDH12, MEF2C, GRAP2, ACYP2, LRRTM2, NISCH, ERBB4, MMP16, CHRNB2, GPC6, EML6, CDH11, ZEB2, MAN2A1, MPHOSPH10, ZMAT2, ZSCAN30, SPG7, ARMC7, TSHZ1, UST, RPS19BP1, SPTBN1, ZNF385B, SPTSSB, SPATS2L, DNAJC27, IGSF9B, ARPC5, DDX39A, ZKSCAN8, ADAM22, YWHAE, ZNFX1, TYW5, GRIA4, TFIP11, HIPK3, KCNN3, ADAM10, MAP7D1, NPM3, NPAS3, ROBO3, ABT1, TSC22D1, PPP2R3C, ZNF365, CDK6, ZNF292, STIM2, GNL3, GPM6A, MRPL14, TMEM178B, PPP2R2A, TNKS, ENDOG, EEF1B2, ATF1, TADA1, SREBF2, ABCB9, OST4, GRAMD1B, DAAM1, ATPAF2, PLPP5, TP53BP1, MARK3, AMBRA1, DMTF1, GRM4, AGO4, REEP2, ARPP21, ANKRD13A, ADIPOR2, PPP1R16B, ELAVL2, ETNK2, SREBF1, BRSK2, MAP1A, KCTD18, SLC25A13, TMEM232, ANKHD1-EIF4EBP3, BAG5, ALG12, RTN4, TMEM161B, PRMT1, STX6, SORBS3, KIAA0319L, RERE, ABI2, TJAP1, ZNF592, HECW2, ZKSCAN3, ELAC2, SOX5, RCAN2, CDH8, DPYSL3, PBX1, FUT9, EXT1, CKAP5, FTCDNL1, RAI1, NDUFA6, CNNM2, PIM3, NEURL1, USPL1, NDST3, LPCAT4, HAT1, GTF2H3, ZSCAN31, PBRM1, JRK, TCF4, CALM1, ZDHHC5, SUFU, TKT, CXXC5, LEMD2, DRD1, MAP3K9, GABBR2, SMPD3, UBALD1, KLF6, SH3GL3, SERP2, RPTOR, VPS45, PLA2G15, PPDPF, HMGN4, SCAMP3, MIEF1, SFXN5, MORC3, UBE2Q1, LSM1, KCNN1, DLG2, ZC3H7B, CWC22, BOLA1, PDIA6, CDH10, ARRDC3, PIGK, ATOSA, ACTR5, SYT13, GRIN2B, PRMT7, MAD1L1, WBP1L, KCNJ3, TOB2, NDUFS1, TMEM63B, CDH18, ALG3, CCDC152, SMIM13, TRAP1, AKAP9, ABI1, TNK2, LPCAT3, TOX, PEX5L, GALNT10, ABHD2, PJA2, SMC4, HARS2, JKAMP, NDFIP2, MED6, KLC1, CDH9, PTPRT, R3HDM2, ANK2, ITGA6, FRY, SPECC1, SYNM, UQCC5, EIF5, AUTS2, PPP2R2B, OPTN, ZNF318, SIAE, RAB10, ERRFI1, SAE1, TOPORS, RBM5, OTUB1, WDR82, MBNL2, ARFGEF2, SPA17, CREB1, CORO1A, SEC61A1, ZSCAN12, ATG16L1, FXR1, CACNA1C, POC1B, LRRC9, CTDSP2, TRIM8, CYP26B1, SMIM15, SGSM3, SUGP1, IQCJ-SCHIP1, CKB, FAM13A, MTMR4, ERLIN1, THRB, GNPDA1, SH2D3C, RCOR2, ANAPC7, WDR55, B9D1, PTPRF, KCNIP2, TMEM219, ANKRD44, KCNA2, CCNH, BAG4, ARL4A, YAF2, NAA40, FAM120A, HCN1, RBKS, NUTF2, HBEGF, DGKZ, NOL4, OGDH, SORCS3, MYO1E, HSPA9, RASA3, SPATA33, ASH1L, ADGRB3, KHDC1, SLC4A9, TOM1L1, GALNT12, CPEB1, NRGN, TDP2, CTDSPL, CDH2, IREB2, FARP1, FABP3, ASAP1, PCLO, NBL1, IFT81, FURIN, SATB2, SPRY2, FOXP1, COQ7, ATP2B2, NFASC, ZNF184, NGEF, SPCS3, STK35, CRELD2, ADAMTS8, MRPL33, PSIP1, STAG1, TNRC6B, NWD2, FEM1B, TRAPPC3, FAM120AOS, MARK2, SBNO1, MED19

Column: 13073_2021_908_MOESM4_ESM.xlsx-Ex6a-ad_genes
Caption: types as above, including excitatory and inhibitory neuronal subtypes, microglia, and oligodendrocyte (Additional file **4**)  Additional file 4. Human brain cell-type disease genes for AD and SCZ
Genes (66): ZSCAN30, ZSCAN25, MADD, OST4, ZYX, CCDC85B, CCDC152, PICALM, STX1B, SC5D, APP, PLEKHA1, ABI1, CCNT2, SFMBT2, GNPDA1, PRR14, NYAP1, METTL22, MED6, FIBP, PRKAR2B, ERCC1, LTBP4, AP4E1, RNF111, BIN1, CLU, USP21, SLTM, NDUFS2, ZNF688, SRA1, SCARA3, AP1AR, AKAP6, SLC39A13, CCDC6, PSMC3, EIF4G3, COG4, ENAH, FAM193B, NGEF, DCTPP1, CCDC25, SERINC5, ZKSCAN1, LACTB, SPPL2A, ATMIN, ABAT, GALNT10, CPEB2, TSC22D4, SRP9, IL34, SORL1, CSTF1, CDH2, ADAM10, APH1B, PPOX, NDUFA12, B4GALT3, SF3B3

Column: 13073_2021_908_MOESM4_ESM.xlsx-Ex6b-scz_genes
Caption: types as above, including excitatory and inhibitory neuronal subtypes, microglia, and oligodendrocyte (Additional file **4**)  Additional file 4. Human brain cell-type disease genes for AD and SCZ
Genes (445): HAT1, TMEM132D, ANKHD1-EIF4EBP3, MAN2A1, EXOC4, TRIM9, ARID5B, KIAA0319L, TMEM63B, GSTO2, NGEF, CKB, DDX55, MAPK3, PARP3, PPP2R3C, FYRD1, SPATS2L, GPM6A, FRMD5, ZNFX1, PPP2R2A, ZSWIM6, DDHD2, IGSF9B, NDRG4, DSTYK, ARPP21, GRIA1, RPS10-NUDT3, PJA2, ARPC5, SFXN5, MAU2, NWD2, NFASC, PRMT1, CNTN4, HDAC5, INA, UST, FUT9, ARFGEF2, TFR2, TRAPPC3, ZNF292, MYO1E, ACYP2, GABBR2, KDM4A, BAG4, FAP, SPATA33, HSPA9, SRPK2, ZNF385B, POC1B, MPHOSPH9, ZSCAN30, HMGN4, TCF4, THOC7, SRA1, ADAMTS8, FAM120AOS, ABCB9, GTF2H3, TMTC1, ZKSCAN3, LRRN3, SYT13, SH3RF3, SH2D3C, ARMC7, ATP2A2, ARID1A, LSM1, IQCJ-SCHIP1, ATG2A, RAB10, ZNF623, ANKRD13A, ABI1, SPCS3, KCNJ3, MARK2, TOM1L1, EEF1B2, PPP1R13B, POM121L2, RGS6, CORO1A, TMEM232, PPP2R5B, YWHAE, SREBF1, ENDOG, DLG2, CACNA1S, BOLA1, NEMP2, AGO4, SLC4A10, SETD6, CRELD2, GMIP, ATOSA, ELAC2, RBX1, KCNN3, RTN1, MAP1A, STIM2, URB2, NR1H3, SMIM15, SNU13, CCNH, BZW1, ARFGAP2, PDE2A, UBALD1, PHACTR3, ATXN7, PTPDC1, IFT81, MRPL14, KCTD18, TMEM219, GRIN2A, SMC4, RANBP9, ABT1, CHRNB2, PITPNM2, CTNND1, ACOT13, GIT2, TNKS, KIF21B, GPC6, B9D1, TNRC6B, OTUB1, TADA1, ZNF365, CTNNA1, ATP2B2, ADIPOR2, TP53BP1, GNL3, ZDHHC5, IREB2, DST, SLC4A9, PLCL1, ACTR5, NUDT1, TTC12, ROBO3, KLC1, CDH9, FGD3, ATF1, ERLIN1, ANKS1B, SMPD3, CACNA1C, TMEM161B, BAG5, CPEB1, SPTBN1, DNAJC27, LRRTM2, CALM1, ZNF184, NPAS3, MARK3, ZNF318, PPP2R2B, NEURL1, NPM3, GRIN2B, ELAVL2, TKT, PTPRU, TSHR, CKAP5, UBE2Q1, MAD1L1, EGR1, EPN2, ZNF391, SORCS3, OST4, CLCN3, MLXIP, DGKZ, CXXC5, PLPP5, SMIM13, ITGA6, ANKRD11, CLP1, ETF1, DAAM1, DLX1, ZSCAN12, SOX5, RAI1, NDST3, DZIP1, PTPRT, MAPK7, NKAIN1, KLF6, METAP1D, SUFU, SMG6, TJAP1, ZBTB18, NRGN, MRPL33, OPRD1, GRID1, PLCB2, KALRN, NOL4, SGSM3, PPP1R16B, PLCL2, REV3L, THRB, ABHD2, FEM1B, STK35, LRRC9, SPECC1, CLU, TDRD9, WDR55, CNNM2, ARL4C, RBKS, EMX1, WNT5B, MEF2C, SPTSSB, REEP2, GABPB2, DMTF1, SIAE, DCP1A, R3HDM2, MTMR4, PRMT7, BCL2L11, ACBD6, ARPC3, NAA40, RILPL2, ADAM22, SBNO1, SH2B3, EXT1, TPBG, MED6, ACTR1B, GRAMD1B, CACNB2, FES, GNPDA1, PTPRK, ANKRD44, CCDC152, SATB2, SYNM, GALNT10, ZMAT2, FAM120A, WBP1L, MAP7D1, CUL9, ETNK2, PBX1, RBM26, FABP3, SH3GL3, FOXP1, MSRA, PSIP1, GPR135, CDH10, RPTOR, SUGP1, PIGK, JRK, MAP3K9, TSPAN5, FOSL2, MAD2L1BP, SERP2, RNF111, CDH12, RERE, PLA2G15, HBEGF, CDH13, CDH8, ANAPC7, KCNN1, NDUFA6, TBR1, GRIA4, CTDSPL, SLC32A1, ZEB2, FAM216A, LEMD2, GRAP2, KMT2E, MMP16, NDUFS1, CEP128, RASA3, EFR3B, HECW2, DPYSL3, TOX, DCP1B, RCOR2, AUTS2, HCN1, CHMP1A, SREBF2, CDH2, ADGRB3, NOS1, SPRY2, TRIM8, ZNF592, BCL6, ATG16L1, NDFIP2, RPS19BP1, CCDC92, SLC25A12, KCNA2, L3HYPDH, SNRPB, ASAP1, MEI1, CREB1, HARS2, KLF10, CTDSP2, GRM4, BCL2L2-PABPN1, STIP1, FXR1, SPA17, TSC22D1, KCNQ5, PCBP2, TFIP11, KHDC1, ERRFI1, ZKSCAN8, ATPAF2, EML6, RTN4, CWC22, VPS45, ABHD14A-ACY1, ACTR1A, SEC61A1, DUSP6, AMBRA1, TAF5L, WDR82, FURIN, PPDPF, MED19, GPN3, HIPK3, KCNIP2, PTPRF, SPG7, EIF2B1, CYP26B1, SPMAP2L, PRICKLE2, ARRDC3, CDH11, SAE1, ERBB4, NISCH, PEX5L, TMEM178B, PCLO, DRD1, TMED2, BCL11A, STK40, BRSK2, BIVM-ERCC5, MIEF1, OGDH, ASH1L, ZSCAN31, ARL4A, NBL1, SCAMP3, TYW5, MORC3, ALG12, RILPL1, ERVMER34-1, ADAM10, PROX1, GALNT12, LPCAT4, PIM3, EIF5, TFAP2E, NFAM1, ASAH1, TDP2, FOXO3, FAM47E, UQCC5, ANK2, LRP4, JKAMP, FTCDNL1, KCNB1, STAG1, PARP2, LETM2, ESAM, TOB2, TPBGL, PBRM1, ZC3H7B, EDIL3

Column: 13073_2021_908_MOESM4_ESM.xlsx-Ex8-scz_genes
Caption: types as above, including excitatory and inhibitory neuronal subtypes, microglia, and oligodendrocyte (Additional file **4**)  Additional file 4. Human brain cell-type disease genes for AD and SCZ
Genes (423): UBE2Q1, SUFU, NOL4, SMG6, GABBR2, CXXC5, KIF21B, GRID1, SPATS2L, AUTS2, SH2B3, ZNF623, URB2, FRY, NGEF, OTUB1, RBX1, TMEM178B, TOM1L1, WDR55, ELAVL2, DRD1, MRPL14, MAP3K9, NDUFS1, TKT, STIM2, CLU, IFT81, ZNF592, ZBTB18, SAE1, ZNF365, HIPK3, OGDH, WBP1L, SH3GL3, CREB1, FYRD1, DPYSL3, GRIA1, FUT9, FABP3, LPCAT4, FAM120AOS, TRAPPC3, SBNO1, MRPL33, DZIP1, NFASC, UBALD1, GPM6A, ADAMTS8, ZNF318, ATPAF2, EXT1, RAB10, PCBP2, MED19, ARID5B, YAF2, UQCC5, MED6, KCNN1, PTPRF, SLC25A12, ETNK2, ANKRD44, KCNIP2, ZNF391, RERE, SH3RF3, FEM1B, SMIM15, CTDSPL, GIT2, EFR3B, RAI1, RASGRP1, ERLIN1, PDE2A, ADIPOR2, PLPP5, EXOC4, PRMT7, ARMC7, TFR2, ACOT13, ADAM10, CEP128, IQCJ-SCHIP1, TNKS, SPCS3, HCN1, CACNB2, GPC6, PTPRU, DUSP6, PLCB2, SETD6, KCNJ3, NWD2, ABT1, ANKHD1-EIF4EBP3, EDIL3, ETF1, PLCL1, HSPA9, MPHOSPH9, FOXP1, SPTSSB, GRIA4, ANK2, GALNT10, REEP2, ZSCAN30, STK35, CDH12, PPP2R3C, BCL11A, MEF2C, SORBS3, SREBF1, VPS45, RBM5, TSHR, ARID1A, TMED2, TMTC1, PTPRT, TTC12, NAA40, NR1H3, TBR1, MAPK3, PBX1, UST, SRPK2, KDM4A, DMTF1, ABI1, IGSF9B, ZNF385B, MSRA, FAM216A, HARS2, PPP2R2A, PPDPF, PARP2, ZKSCAN8, TMEM219, TDRD9, TYW5, TOB1, ASAP1, MARK3, ATG16L1, RPS19BP1, PIGK, PIM3, SGSM3, ATF1, TMEM161B, CDH10, ANKRD11, KLF10, GSTO2, SCAMP3, ERRFI1, TCF4, RPTOR, ACYP2, LSM1, ANKRD13A, CHMP1A, TSC22D1, ATG2A, METAP1D, NDRG4, OPRD1, NISCH, RGS6, DAAM1, GRIN2B, EMX1, SPATA33, TPBGL, KIAA0319L, FURIN, NDST3, PEX5L, KCNA2, TAF5L, EIF5, RBKS, MAD1L1, TRIM9, DDHD2, PBRM1, PSIP1, ATOSA, SUGP1, ABCB9, ANKS1B, MAN2A1, LPCAT3, RNF111, MAP1A, RTN1, MIEF1, CTDSP2, LRRC9, OST4, ZMAT2, POC1B, ALG12, AKAP9, TFAP2E, ZC3H7B, SFXN5, PPP2R5B, ZNFX1, NDUFA6, AMBRA1, PPP2R2B, FXR1, ZSCAN12, CALM1, SATB2, BOLA1, RILPL1, PHACTR3, REV3L, NDFIP2, IREB2, RCOR2, ENDOG, ACTR1B, B9D1, DCP1B, CNTN4, SPG7, TOB2, MTMR4, CDH13, KCNQ5, THOC7, TFIP11, TOX, ABI2, TDP2, ARPP21, PTPDC1, RPS10-NUDT3, FOSL2, RBM26, ZSCAN31, DDX55, TMEM232, OPTN, MLXIP, TSPAN5, NEURL1, MEI1, RASA3, LRRN3, ARL4C, CPEB1, KLC1, KMT2E, BZW1, NBL1, DSTYK, BIVM-ERCC5, ATP2B2, DGKZ, HECW2, ERBB4, EPN2, MMP16, RILPL2, GNL3, ARRDC3, ZNF292, HDAC5, FAM120A, TNRC6B, ARFGAP2, NOS1, CNNM2, MARK2, SNU13, EIF2B1, FAM13A, INA, SLC25A13, MAU2, GTF2H3, CWC22, CORO1A, RTN4, SRA1, SIAE, LRRTM2, SMC4, TMEM63B, CCNH, SMIM13, MORC3, DCP1A, GPR135, WNT5B, BAG5, ELAC2, MBNL2, FARP1, CUL9, ZEB2, SYT13, TJAP1, LEMD2, CDH8, CCDC92, ANAPC7, MYO1E, THRB, EEF1B2, SORCS3, SERP2, CDH11, SH2D3C, CKB, L3HYPDH, CDH9, FRMD5, HAT1, CACNA1C, LETM2, BCL2L2-PABPN1, KCNB1, TRIM8, NPM3, JKAMP, SEC61A1, TADA1, WDR82, GRIN2A, PPP1R13B, SOX5, PITPNM2, EML6, ARL4A, PTPRK, ACTR1A, KALRN, SPTBN1, YWHAE, CRELD2, SLC4A10, SPECC1, ZNF184, CHRNB2, PLCL2, KHDC1, SMPD3, CTNND1, MAP7D1, ADGRB3, STAG1, DLG2, TP53BP1, BAG4, AGO4, CKAP5, SREBF2, FTCDNL1, DNAJC27, LRP4, NPAS3, FAP, PCLO, RANBP9, MAD2L1BP, CDH2, TPBG, BRSK2, ARFGEF2, FOXO3, PRMT1, STIP1, GRAMD1B, PJA2, CDH18, GABPB2, SNRPB, GPN3, SYNM, KCTD18, ATP2A2, ACBD6, ADAM22, ABHD2, CLCN3, R3HDM2, ZDHHC5, TRAP1, PDIA6, KLF6, STK40, NRGN, PLA2G15, HMGN4, PPP1R16B, KCNN3, ARPC5, TNK2, ATXN7, JRK, SPA17, ZSWIM6, ASH1L, DST, GNPDA1

Column: 13073_2021_908_MOESM4_ESM.xlsx-Ex8-ad_genes
Caption: types as above, including excitatory and inhibitory neuronal subtypes, microglia, and oligodendrocyte (Additional file **4**)  Additional file 4. Human brain cell-type disease genes for AD and SCZ
Genes (67): COG4, LTBP4, ZKSCAN1, ADAM10, DCTPP1, GALNT10, TSC22D4, PRKAR2B, AKAP6, SRP9, RNF111, ZSCAN30, CSTF1, STX1B, NGEF, ZSCAN25, CCDC85B, SERINC5, SORL1, USP21, CLU, ABI1, PSMC3, LACTB, EIF4G3, APP, CCNT2, NDUFA12, SFMBT2, MED6, CCDC6, ATMIN, PICALM, AP4E1, ZNF689, NDUFS2, CDH2, CPEB2, SPPL2A, APH1B, AP1AR, PLEKHA1, CCDC25, B4GALT3, SF3B3, PRR14, ZNF688, GNPDA1, SLC39A13, SLTM, IL34, METTL22, ENAH, ABAT, FAM193B, ZYX, NYAP1, SCARA3, MADD, ERCC1, FIBP, HDAC5, BIN1, PPOX, SRA1, SC5D, OST4

Column: 13073_2021_908_MOESM4_ESM.xlsx-Ex9-scz_genes
Caption: types as above, including excitatory and inhibitory neuronal subtypes, microglia, and oligodendrocyte (Additional file **4**)  Additional file 4. Human brain cell-type disease genes for AD and SCZ
Genes (408): SORCS3, MED6, TOB1, TOM1L1, FYRD1, TADA1, TMEM219, MED19, ANKRD11, POC1B, ACBD6, NWD2, SPATA33, TMEM178B, TMEM132D, KMT2E, TOB2, AGO4, CTDSP2, MAD1L1, REV3L, ZC3H7B, ABHD2, GALNT10, ADAMTS8, NBL1, RTN4, PCBP2, TFR2, CREB1, NOL4, FURIN, ACOT13, YAF2, BRSK2, TPBG, TKT, FOSL2, ZNF365, KIF21B, RILPL1, TRAP1, CDH2, NFASC, ATXN7, JKAMP, ADAM22, SIAE, DDX55, MEF2C, MARK2, PLCB2, ZNF391, SLC4A10, SYT13, MAD2L1BP, RAI1, ARL4C, STK40, WBP1L, MORC3, ABI2, OPRD1, TMEM232, SMPD3, MAPK3, KHDC1, MMP16, SMIM13, MIEF1, CKB, RANBP9, SBNO1, PRMT7, MTMR4, GPM6A, GPN3, CDH18, THOC7, IQCJ-SCHIP1, ZNF318, DSTYK, RILPL2, KALRN, EXT1, CDH9, KCNIP2, B9D1, HECW2, RERE, CPEB1, STIM2, KCNJ3, ZMAT2, PBRM1, SPATS2L, OST4, SPCS3, CCDC152, MARK3, R3HDM2, LRRN3, SETD6, GRIN2B, PTPRU, KCNQ5, LSM1, MBNL2, TRAPPC3, PTPDC1, NDST3, DMTF1, CDH12, NUDT1, MLXIP, WDR82, TDRD9, BAG5, KCNN3, SRA1, PSIP1, ELAC2, PBX1, KCNN1, UBE2Q1, MRPL14, PPDPF, FRMD5, SRPK2, CLCN3, FOXO3, SFXN5, NEURL1, SLC25A12, CDH8, ATP2B2, ARID1A, SERP2, DPYSL3, UST, PPP1R13B, ZNF292, TNRC6B, SH2D3C, PRMT1, RPS19BP1, DNAJC27, BAG4, PTPRK, ABCB9, SNRPB, ZNF623, NAA40, CHMP1A, TFIP11, SMIM15, PDIA6, TSPAN5, AMBRA1, MSRA, ANKS1B, NDUFA6, ACTR1B, OPTN, ENDOG, NDRG4, ARRDC3, GRIN2A, ATG16L1, MPHOSPH9, NDFIP2, GRIA4, SPRY2, DDHD2, ZNF184, TAF5L, NR1H3, EIF2B1, KLF6, SPG7, LPCAT3, SH3GL3, CEP128, TP53BP1, MAU2, FOXP1, ARFGEF2, DLG2, SMG6, KCNA2, EML6, GPC6, CACNB2, METAP1D, SUGP1, EEF1B2, CTNNA1, FEM1B, OTUB1, ASAP1, THRB, CTDSPL, SCAMP3, DAAM1, WNT5B, FTCDNL1, PPP2R2B, PIM3, NDUFS1, DRD1, CDH13, HIPK3, TMTC1, MYO1E, ZNF385B, NPAS3, TCF4, ARPC5, PITPNM2, SAE1, ANAPC7, ATP2A2, CYP26B1, ACYP2, SUFU, PPP2R2A, PTPRF, FAM216A, FAM120AOS, ATOSA, SPTBN1, GNPDA1, ATPAF2, ARID5B, GRID1, ADGRB3, FES, RGS6, ANKRD44, FXR1, FAM120A, VPS45, JRK, LRRTM2, CXXC5, ATF1, STAG1, AKAP9, RASGRP1, ERLIN1, LRP4, PCLO, EMX1, SPTSSB, PLA2G15, EXOC4, YWHAE, ZEB2, REEP2, ABT1, BOLA1, ADIPOR2, DUSP6, EFR3B, OGDH, ZNF592, PLPP5, ARMC7, ARFGAP2, PRICKLE2, ZNFX1, GRIA1, STIP1, MAN2A1, GRAMD1B, DGKZ, KIAA0319L, TRIM9, DCP1B, LEMD2, MAP3K9, PPP2R5B, TOX, DZIP1, ACTR1A, FAM13A, SLC25A13, EPN2, SREBF2, PPP1R16B, ZSCAN31, CUL9, ERRFI1, FABP3, GSTO2, TMEM63B, MAP1A, ANK2, PEX5L, TDP2, CNTN4, ATG2A, CDH11, PTPRT, ALG12, RASA3, CDH10, CHRNB2, IFT81, NGEF, PLCL1, TSC22D1, KCNB1, RAB10, KDM4A, SPA17, SOX5, SPECC1, CACNA1C, ETF1, ETNK2, PPP2R3C, LRRC9, SH2B3, ZDHHC5, HDAC5, SGSM3, CNNM2, RTN1, ASAH1, KLC1, CCDC92, UQCC5, RBX1, ABI1, AUTS2, FARP1, MRPL33, ARPP21, HCN1, CORO1A, LPCAT4, GIT2, KLF10, ZSCAN30, CCNH, EIF5, FRY, ELAVL2, NRGN, TRIM8, ESAM, GTF2H3, MAP7D1, SLC32A1, BCL6, TMED2, INA, URB2, PLCL2, ADAM10, ZSWIM6, HSPA9, PARP2, CKAP5, TYW5, ZBTB18, RBM26, PIGK, CTNND1, SH3RF3, WDR55, IREB2, ARL4A, FUT9, UBALD1, DST, TJAP1, TMEM161B, PHACTR3, SYNM, DCP1A, NKAIN1, PRSS16, RBKS, L3HYPDH, CLU, GNL3, STK35, NPM3, CWC22, HAT1, NISCH, RPTOR, SATB2, BZW1, SNU13, TNKS, BCL11A, GABBR2, SEC61A1, CALM1, EDIL3, PDE2A, RBM5, CRELD2, EGR1, ERBB4
